Paper: PMC8918473 (part 2 of 3)
Gene lists read by software from the paper's tables and supplementary files (Rummagene). Names were converted to human gene symbols, whatever the organism studied; row order is not kept.

Column: 18_2022_4163_MOESM2_ESM.xlsx-S7-Gene_Names
Caption: Supplementary file2 (XLSX 8224 KB)
Genes (1990): AAR2 AARS1 ABCC1 ABHD11 ABI1 ABLIM1 ACAA1 ACAA2 ACACA ACADVL ACAT2 ACBD3 ACIN1 ACLY ACO1 ACOT2 ACOT7 ACP1 ACSS2 ACTA2 ACTB ACTBL2 ACTG1 ACTL6A ACTN1 ACTN4 ACTR1A ACTR2 ACTR3 ACTR3B ACY1 ACYP2 ADAM10 ADAM12 ADAM22 ADAM9 ADAMTS1 ADAMTSL4 ADAR ADARB1 ADD3 ADGRA3 ADGRG1 ADH5 ADI1 ADISSP ADK ADPGK ADPRS ADRM1 AGGF1 AGL AGRN AHCY AHCYL2 AHNAK AHNAK2 AHSA1 AHSG AIDA AIF1L AIFM1 AIMP1 AIMP2 AK2 AKAP12 AKAP13 AKAP8 AKR1B15 AKR1C2 AKR1C3 AKR1C4 AKR7A2 ALB ALCAM ALDH18A1 ALDH2 ALDH3A1 ALDH7A1 ALDH9A1 ALDOA ALDOC ALKBH4 ALKBH5 ALPL ALYREF AMPD2 ANAPC10 ANGPTL4 ANKRD13C ANKRD52 ANKS1A ANP32E ANXA4 ANXA6 AOC1 AP2A2 AP3D1 APEH API5 APIP APLP1 APOE APP APPL1 ARB2A ARCN1 ARFGAP3 ARHGAP17 ARHGAP42 ARHGAP45 ARHGDIA ARID1A ARID2 ARIH1 ARK2N ARL6IP4 ARPC1B ARPC2 ARPC3 ARPC4 ARPC5 ARSB ASPH ATF1 ATF2 ATG3 ATIC ATOX1 ATP2B1 ATP4A ATP5F1A ATP5F1B ATP5F1D ATP5F1E ATP5IF1 ATP5ME ATP5PO ATP6AP1 ATP6AP2 ATP6V1B2 ATP6V1D ATP6V1G1 ATRX ATXN2L B2M B3GALNT1 B3GAT3 B3GNT9 B4GALT1 B4GALT3 B4GAT1 BACE2 BAG2 BAG3 BANF1 BAZ1B BCAM BCAS2 BCCIP BCDIN3D BCLAF1 BDH2 BDNF BICD1 BICD2 BIN1 BIRC5 BIRC6 BLOC1S5 BMP2 BMP8B BMS1 BOD1L1 BOLA3 BOP1 BPGM BPNT2 BRD3 BRD8 BROX BRPF1 BSG BTD BTF3 BUB3 BUD13 BZW2 C11orf98 C12orf43 C12orf57 C19orf33 C1QBP C1QL1 C1QTNF1 C1R C1S C3 C4A C5orf22 C9orf78 CA9 CACHD1 CACYBP CAD CALD1 CALR CALU CAMLG CAMSAP1 CAMSAP2 CAND1 CANT1 CAP1 CAPG CAPN1 CAPN2 CAPNS1 CAPRIN1 CAPZA1 CAPZA2 CASC3 CASP7 CAST CAT CATSPERT CAV1 CBFB CBR1 CBX3 CC2D1B CCAR2 CCDC124 CCDC47 CCDC50 CCDC6 CCDC85C CCDC86 CCDC9 CCL5 CCN1 CCNH CCT2 CCT3 CCT4 CCT5 CCT6A CCT7 CCT8 CD109 CD44 CD46 CD55 CDA CDC27 CDC37 CDC42BPB CDC50A CDC5L CDC73 CDCP1 CDH13 CDH2 CDIP1 CDK12 CDK2AP1 CDON CELSR1 CEMIP2 CENPF CEP170 CETN2 CFAP298 CFDP1 CFH CFL1 CFL2 CGA CHAF1A CHD1 CHD4 CHID1 CHKB CHMP1B CHMP3 CHMP4B CHMP4C CHN1 CHORDC1 CHRAC1 CHRD CHST14 CHST3 CHSY3 CHTOP CIAO1 CIAO2A CIAO2B CKB CKS1B CKS2 CLASP2 CLIC1 CLIC3 CLIP1 CLN5 CLNS1A CLSTN1 CLTA CLTC CLU CLUH CLYBL CMAS CNBP CNDP2 CNN2 CNOT12 CNP CNTNAP3 COA3 COBL COCH COIL COL12A1 COL15A1 COL1A1 COL25A1 COL3A1 COL4A1 COL4A2 COL5A1 COL7A1 COL8A1 COMMD1 COMMD9 COPE CORO1C COTL1 COX11 COX15 COX4I1 COX5A COX5B COX6C CPA4 CPE CPNE1 CPS1 CPSF1 CPSF7 CPZ CRABP2 CRACD CRAT CREB1 CREG1 CRELD2 CRIM1 CRIP1 CRIP2 CRLF1 CRMP1 CRTAP CRY1 CRYAB CRYZ CS CSDC2 CSDE1 CSF1 CSPG4 CSRP1 CSRP2 CST3 CSTB CSTF3 CTBP2 CTH CTNNA1 CTNNAL1 CTSA CTSB CTSC CTSD CTSL CTSZ CTTN CUL3 CUL4A CUL4B CUTA CUX2 CWF19L2 CXCL2 CXorf38 CYB5B CYSRT1 CZIB DAG1 DAP DAP3 DARS1 DAZAP1 DBI DBN1 DBNL DCLK1 DCP1B DCPS DCTN1 DCTN2 DCTN6 DCUN1D1 DDA1 DDAH1 DDB1 DDB2 DDI2 DDR1 DDTL DDX1 DDX17 DDX18 DDX21 DDX23 DDX39A DDX39B DDX3X DDX42 DDX46 DDX5 DDX54 DEK DERA DFFA DGLUCY DGUOK DHCR7 DHX15 DHX16 DHX29 DHX35 DHX38 DHX9 DIABLO DIDO1 DIMT1 DIP2B DIS3 DKC1 DLG3 DLST DNAJA2 DNAJB1 DNAJB11 DNAJB9 DNAJC10 DNAJC21 DNAJC7 DNAJC8 DNAJC9 DNAL1 DNASE2 DNM1 DNM1L DNM2 DNMT1 DOHH DPCD DPF2 DPP7 DPP9 DPYD DPYSL2 DRC9 DRG1 DRG2 DSG2 DSTN DTD1 DTWD1 DUSP23 DUT DVL2 DVL3 DYNC1H1 DYNC1I2 DYNLRB2 DYNLT2B EAPP EBI3 EBNA1BP2 ECE1 ECH1 ECHDC1 ECHS1 ECM1 EDF1 EDIL3 EEF1A1 EEF1A2 EEF1B2 EEF1D EEF1E1 EEF1G EEF2 EFEMP1 EFHD2 EHBP1 EHBP1L1 EHD2 EHMT1 EHMT2 EI24 EIF1 EIF1B EIF2A EIF2B2 EIF2B5 EIF2S1 EIF2S3 EIF3A EIF3B EIF3CL EIF3D EIF3G EIF3I EIF3J EIF3L EIF4A2 EIF4A3 EIF4B EIF4G1 EIF4G3 EIF4H EIF5 EIF5A EIF5A2 EIF6 ELAC2 ELAVL1 ELL ELOA ELP2 ELP4 EMC7 EMG1 ENAH ENG ENO1 ENO2 ENOPH1 ENSA EOGT EPB41L2 EPDR1 EPHA5 EPPK1 EPRS1 EPS15 EPS15L1 ERC1 ERFE ERH ERO1A ERP29 ESD ESS2 ESYT1 ETF1 ETFA ETFDH EWSR1 EXOC1 EXOSC1 EXOSC10 EXOSC3 EXOSC4 EXOSC7 EXOSC8 EXOSC9 EXT1 F11R FABP5 FAHD1 FAM107B FAM114A1 FAM120A FAM20B FAM234A FAM3A FAM3C FAM50A FAM76A FAM76B FAP FARP1 FARSB FAS FASN FAU FBLN1 FBLN5 FBN1 FBN2 FDPS FDX1 FEN1 FGF2 FGF21 FGFR1OP2 FGFRL1 FH FHL1 FHL3 FHOD1 FIP1L1 FJX1 FKBP10 FKBP11 FKBP14 FKBP15 FKBP1A FKBP2 FKBP4 FKBP9 FLII FLNA FLNB FLNC FLVCR1 FLYWCH2 FMR1 FN1 FNBP4 FNTA FOXK1 FOXP4 FSCN1 FST FSTL1 FSTL3 FSTL4 FUBP1 FUBP3 FUCA2 FURIN FUS FXN G3BP1 G3BP2 G6PD GAA GABARAP GABPA GABPB1 GAL GALNT2 GALNT7 GANAB GAPDH GAPVD1 GATAD2A GBA1 GBF1 GCDH GCHFR GCLC GCLM GDF11 GDF15 GDI1 GEMIN5 GFM1 GGACT GGCT GGH GIT2 GLA GLIPR1 GLMN GLRX GLRX3 GLUD1 GM2A GMFB GMPR2 GMPS GNAS GNB1 GNG12 GNG5 GNL1 GNPTG GOLGA3 GOLGA5 GOLGA7 GORASP2 GOT1 GOT2 GPATCH4 GPC1 GPC4 GPC5 GPI GPKOW GREM1 GREM2 GRHPR GRIPAP1 GRN GRWD1 GSN GSPT2 GSR GSS GSTO1 GSTP1 GSTT2 GTF2A1 GTF2E1 GTF2F1 GTF2I GTF3C2 GTSE1 GUK1 GUSB GYG1 GYS1 GZMM H1-0 H1-10 H1-2 H1-3 H1-4 H1-5 H2AZ1 H2AZ2 H2BC17 H3C1 H4C1 HADHB HARS1 HAT1 HBS1L HCFC1 HDAC7 HDDC3 HDGFL2 HEBP2 HEXA HEXIM1 HGH1 HIGD1A HINT1 HINT2 HIRIP3 HLA-A HLA-B HMBS HMG20B HMGA1 HMGB1 HMGB2 HMGB3 HMGN1 HMGN3 HMGN5 HMOX2 HNRNPA0 HNRNPA1 HNRNPA2B1 HNRNPA3 HNRNPC HNRNPD HNRNPDL HNRNPF HNRNPH1 HNRNPH3 HNRNPK HNRNPL HNRNPM HNRNPR HNRNPU HNRNPUL1 HNRNPUL2 HP1BP3 HPX HS3ST1 HS3ST3B1 HS6ST2 HSD17B10 HSP90AA1 HSP90AB1 HSP90B1 HSPA12A HSPA1B HSPA4 HSPA4L HSPA5 HSPA8 HSPA9 HSPB1 HSPB8 HSPD1 HSPE1 HSPG2 HSPH1 HTATIP2 HTATSF1 HTRA1 HTRA2 HTRA3 HUWE1 HYPK IARS2 ICOSLG IDE IDH1 IDH3G IDI1 IDUA IFI30 IFITM3 IFT20 IGF1 IGF2 IGF2BP3 IGF2R IGFBP1 IGFBP3 IGFBP4 IGFBP5 IGFBP7 IGFBPL1 IGSF10 IGSF8 IK IL6 ILF3 IMMT IMPDH2 INF2 INHBE INIP INTS3 IPO5 IPO9 IQGAP1 IQGAP2 IRF2BP2 IRF2BPL IRS2 IST1 ITGA6 ITGB1 ITGBL1 ITM2C ITPRID2 ITSN1 JPT1 KARS1 KCMF1 KCNN4 KDM3B KGD4 KHDRBS1 KHSRP KIAA1143 KIAA1549 KIF13A KIF1A KIF1B KIF3B KIF4A KIF5B KIFBP KIN KNG1 KNSTRN KPNA2 KPNA3 KPNA4 KPNA6 KPNB1 KRI1 KRT1 KRT10 KRT17 KRT18 KRT2 KRT7 KRT74 KRT8 KRT9 KTN1 KYAT3 L1CAM LAGE3 LAMA3 LAMA4 LAMA5 LAMB1 LAMC1 LAMC3 LAMP1 LARP1 LARP6 LARP7 LASP1 LCMT2 LDHA LDHB LDLR LEO1 LFNG LGALS1 LGALS3 LGALS3BP LGALSL LIMA1 LIMCH1 LIMD1 LIN7C LMAN2 LMNA LMNB1 LMNB2 LMO4 LMO7 LONP1 LOX LOXL2 LPL LRBA LRIG1 LRP1 LRP11 LRP6 LRPPRC LRRC15 LRRC47 LRRC59 LRRFIP1 LSM10 LSM11 LSM14A LSM14B LSM5 LSM7 LTA4H LTBP1 LTBP3 LTBP4 LTV1 LUC7L2 LUZP1 MACF1 MAFF MAN2B1 MANBA MANEAL MANF MAP1A MAP1B MAP1S MAP4 MAP7 MAPK14 MAPRE1 MAT2B MATR3 MAZ MBNL1 MCAM MCAT MCEE MCM2 MCM3 MCM3AP MCM4 MCM5 MCM6 MCM7 MDC1 MDH2 MEAF6 MECR MED1 MED12 MED4 MEIS1 MESD MET METRNL METTL2A METTL2B METTL3 MFAP1 MFN1 MGAT5 MIA3 MICB MIDEAS MIF MIGA2 MINPP1 MIPEP MITD1 MIX23 MKI67 MLKL MLYCD MMAB MMP2 MNAT1 MOB4 MOGS MON2 MORC1 MOSPD2 MPG MPHOSPH8 MPPED2 MPRIP MRC2 MRE11 MRPL4 MRPL49 MRPS27 MRPS28 MRRF MSH2 MSI1 MSLN MSN MSRB3 MTA2 MTAP MTDH MTHFD1 MTHFD1L MTHFD2 MTHFS MTM1 MTPN MUC16 MVD MYCBP MYG1 MYH11 MYH9 MYL6 MYO9B NAA15 NACA NAE1 NAGA NANS NAP1L1 NAP1L4 NAPA NARS1 NASP NAXE NCAPH NCBP2 NCBP3 NCLN NCOA5 NCOA6 NCOR1 NDEL1 NDRG2 NDUFA5 NDUFAF2 NDUFS4 NDUFV2 NECAP1 NECAP2 NEDD8 NEGR1 NELL2 NENF NEO1 NES NEU1 NFATC2IP NFIA NHERF1 NHP2 NHS NHSL3 NIFK NIPSNAP2 NIT1 NIT2 NKD2 NLN NME1 NME2 NME3 NMRAL1 NMT1 NNMT NOB1 NOL6 NOLC1 NONO NOP14 NOP2 NOP53 NOP56 NOP58 NPC1 NPEPPS NPM1 NPNT NPR3 NPTX1 NQO1 NR2C2 NR2C2AP NRDC NTN3 NTN4 NUCB1 NUCKS1 NUCLEOLIN NUDC NUDT16L1 NUDT3 NUFIP2 NUMA1 NUP153 NUP210 NUP42 NUP43 NUP85 NUSAP1 NVL NXN NXT1 NXT2 OGT OLA1 OLFM1 OLFML2A OPA1 OS9 OSBPL6 OSGEP OSMR OSTF1 OTUB1 OTULIN OXCT1 OXSR1 P3H1 P3H3 P4HA1 P4HB PA2G4 PAAF1 PABPC1 PACSIN3 PAF1 PAFAH1B1 PAFAH1B2 PAFAH1B3 PAICS PAK2 PALLD PALM2AKAP2 PALMD PAM PAPSS2 PARK7 PARP1 PARVA PAWR PBRM1 PC PCBP1 PCBP2 PCDHB14 PCDHGC3 PCF11 PCID2 PCMT1 PCNA PCNP PCOLCE PCSK9 PDAP1 PDCD2L PDCD4 PDCD5 PDCD6 PDE3A PDHA1 PDIA3 PDIA5 PDIA6 PDK3 PDLIM1 PDLIM3 PDLIM5 PDS5B PDXDC1 PEBP1 PEG10 PEPD PFAS PFDN2 PFDN4 PFDN6 PFKFB2 PFKM PFKP PFN1 PFN2 PGAM1 PGAM5 PGD PGK1 PGM1 PGRMC1 PGRMC2 PHACTR2 PHACTR4 PHB2 PHF23 PHF3 PHF5A PHF6 PHGDH PHLDA3 PHLDB1 PHPT1 PHYKPL PI4KB PIGT PIK3C2A PIN1 PIN4 PIR PITPNA PITPNB PKM PLA2G4A PLBD2 PLCB3 PLCB4 PLEC PLEKHA5 PLIN3 PLK1 PLLP PLOD1 PLOD2 PLRG1 PLS3 PLTP PLXDC2 PLXNB2 PMF1 PMPCB PMVK PNN PNP PNPT1 PODXL2 POFUT2 POGLUT3 POLA1 POLDIP3 POLE3 POLR1G POLR2B POLR2C POLR2H POLR3F POMK POP1 POSTN POU2F1 PPA2 PPAN PPAT PPFIA1 PPIA PPID PPIL3 PPIL4 PPM1G PPME1 PPP1CA PPP1CC PPP1R12A PPP1R12B PPP1R13L PPP1R14B PPP1R18 PPP1R2 PPP1R21 PPP1R8 PPP1R9B PPP2R1A PPP2R5C PPP2R5E PPP3CA PPP5C PPP6C PPP6R1 PPP6R3 PPT1 PPT2 PQBP1 PRDX1 PRDX2 PRDX4 PRDX6 PRG4 PRKAR1A PRKAR2A PRKCSH PRKDC PRL PRMT3 PRMT5 PRMT9 PRNP PROCR PROS1 PRP4K PRPF19 PRPF8 PRPS2 PRRC1 PRRC2A PRRC2B PRRC2C PRSS21 PRSS23 PRSS8 PRTG PSAP PSIP1 PSMA3 PSMA5 PSMA7 PSMB1 PSMB2 PSMB4 PSMB6 PSMB7 PSMC1 PSMC2 PSMC3 PSMC4 PSMC5 PSMC6 PSMD11 PSMD12 PSMD2 PSMD3 PSMD4 PSMD6 PSME3 PSME3IP1 PSMG1 PSPC1 PSPH PTBP1 PTBP2 PTEN PTGES3 PTGFRN PTGR1 PTHLH PTK7 PTMA PTMS PTPN18 PTPRF PTPRG PTPRS PUF60 PUM1 PURB PVR PXDN PYGB PYGL PYGM PYGO2 QPCTL QSOX1 QTRT2 RAB11B RABAC1 RABEPK RACGAP1 RACK1 RAD23A RAD51AP1 RALY RAN RANBP1 RANBP2 RANBP3 RARRES1 RARRES2 RARS1 RAVER1 RBBP4 RBBP6 RBBP7 RBM14 RBM15 RBM17 RBM22 RBM25 RBM26 RBM27 RBM3 RBM39 RBM4 RBM42 RBM8A RBMX RBMXL1 RBX1 RCC1 RCC2 RCN1 RCN2 RCN3 RCOR1 RDX RECK RELT REPIN1 REPS1 REXO4 RFC3 RFLNB RFNG RIDA RIF1 RIMBP2 RING1 RMDN3 RNF113A RNF123 RNF2 RNMT RNPEP RNPS1 ROBO1 ROCK1 ROCK2 RPA1 RPAP3 RPE RPF2 RPIA RPL10 RPL10A RPL11 RPL13 RPL14 RPL15 RPL17 RPL18 RPL18A RPL19 RPL22 RPL23A RPL24 RPL26 RPL28 RPL29 RPL3 RPL34 RPL35 RPL35A RPL36 RPL36AL RPL37 RPL39 RPL4 RPL5 RPL6 RPL7 RPL7A RPL8 RPLP0 RPN1 RPN2 RPP21 RPRD2 RPS11 RPS12 RPS14 RPS15A RPS16 RPS17 RPS18 RPS19 RPS20 RPS21 RPS24 RPS26 RPS27 RPS29 RPS3 RPS3A RPS5 RPS6 RPS7 RPS8 RPS9 RPSA RRBP1 RRM1 RRM2 RRN3 RRP1 RRP1B RSL1D1 RSPRY1 RSU1 RTCB RTF2 RTN4 RUFY1 RUVBL1 RUVBL2 RXYLT1 S100A11 S100A6 SAE1 SAFB SAMD4B SAMD9 SAP18 SAR1A SARNP SART3 SCAF1 SCAF11 SCAMP1 SCAMP3 SCD SCG2 SCLY SCRIB SCYL1 SDC4 SDCCAG8 SDF2 SDF2L1 SDF4 SDHA SDHB SEC13 SEC16A SEC24A SEC31A SEC61B SELENBP1 SELENOM SEMA3B SEMA3D SEMA3F SEMA6B SEMA6D SEPHS1 SERBP1 SERPINE1 SERPINE2 SERPINH1 SERPINI1 SET SF1 SF3A2 SF3B1 SF3B2 SFN SFPQ SGCE SGTB SH3BGRL3 SH3GL1 SH3GLB1 SH3KBP1 SH3PXD2B SHANK3 SHC1 SHFL SHKBP1 SHMT2 SHOC2 SHPK SHTN1 SIL1 SIRPA SKIC3 SKIC8 SLC16A1 SLC1A4 SLC25A11 SLC26A6 SLC34A3 SLC35A4 SLC38A5 SLC39A10 SLC39A14 SLC39A6 SLC3A2 SLC4A1AP SLC7A1 SLC7A5 SLCO3A1 SLPI SLTM SLU7 SMAD2 SMAD3 SMAD4 SMAD5 SMARCA2 SMARCA5 SMARCC1 SMARCE1 SMC5 SMCHD1 SMG8 SMOC1 SNAP29 SND1 SNED1 SNRNP200 SNRNP40 SNRNP70 SNRPA1 SNRPB SNRPB2 SNRPC SNRPD2 SNRPD3 SNRPG SNU13 SNW1 SNX12 SNX2 SNX5 SORBS2 SORD SORL1 SORT1 SOWAHC SP1 SPAG7 SPATS2L SPECC1 SPECC1L SPEN SPG21 SPIN1 SPOCK1 SPOCK3 SPTAN1 SPTBN1 SPTBN4 SQSTM1 SRA1 SREK1IP1 SRGAP1 SRM SRP14 SRP54 SRP68 SRP72 SRP9 SRPK2 SRRM1 SRRM2 SRRT SRSF1 SRSF2 SRSF3 SRSF5 SRSF6 SRSF9 SSB SSBP1 SSNA1 SSRP1 ST13 ST3GAL2 STC2 STIP1 STK24 STK26 STMN1 STOML2 STRAP STRN STRN3 STT3B STUB1 STXBP1 SUB1 SUGP1 SULF2 SUMF1 SUPT16H SUPT4H1 SUPT6H SURF6 SUSD5 SYF2 SYNCRIP SYNE2 SYNPO TACC3 TACO1 TAF15 TAF7 TAGLN TAGLN2 TALDO1 TANC1 TARS1 TASOR2 TAX1BP3 TBC1D10B TBC1D17 TBC1D4 TBCC TBL1X TBL1XR1 TCEA1 TCEA3 TCF20 TCF25 TCN1 TCOF1 TCP1 TCTN2 TERF2 TERF2IP TES TFAM TFPI TFPI2 TFRC TGFB1 TGFB2 TGFBI THBS1 THBS3 THOC1 THOC2 THOC7 THOP1 THRAP3 THSD4 THUMPD1 TIA1 TIMP1 TIMP2 TINAGL1 TJAP1 TJP1 TK1 TKFC TKT TLE3 TLN1 TM9SF4 TMA16 TMED1 TMED4 TMEM132A TMEM165 TMEM214 TMEM231 TMEM245 TMEM59 TMEM59L TMOD3 TMPO TNC TNFRSF10B TNFRSF11B TNFRSF12A TOMM20 TOMM34 TOMM40 TOMM70 TOP2A TOR1A TOR1AIP1 TOR1B TOR4A TP53BP1 TP53I13 TPD52L2 TPI1 TPM4 TPP1 TPP2 TPPP TPR TPST1 TPX2 TRA2B TRABD2A TRIM28 TRIO TRIP11 TRIP12 TRIP6 TRIR TRMT1 TRMT112 TSEN2 TSEN54 TSKU TSNAX TSR1 TSTD1 TTC38 TTC4 TTC7A TUB TUBA1C TUBA4A TUBB TUBB3 TUBB4B TUBB6 TUBGCP3 TUFM TWF1 TWF2 TXN2 TXNDC12 TXNDC16 TXNL1 TXNRD1 TYMP TYMS U2AF1 U2AF2 U2SURP UAP1 UBA1 UBA2 UBA3 UBA6 UBAP2 UBAP2L UBE2E1 UBE2E3 UBE2J2 UBE2O UBE2V1 UBE2V2 UBE4A UBE4B UBFD1 UBL4A UBL5 UBL7 UBR4 UBTF UBXN1 UBXN7 UFC1 UFM1 ULBP2 UNC119 UNC119B UNC45A UPF3B UPP1 UQCRB UQCRQ UROD USP10 USP14 USP19 USP24 USP39 USP48 USP5 VAMP7 VAMP8 VAPB VARS1 VASN VAT1 VBP1 VCL VCP VCPIP1 VEGFA VIM VPS52 VTA1 VTI1A VTI1B VTN WARS1 WASF2 WBP11 WDR1 WDR20 WDR44 WDR5 WDR77 WDR82 WDR83 WIF1 WIPF1 WNK1 WTAP XIAP XPNPEP1 XPO1 XPO7 XRCC1 XRCC5 XRCC6 XRN1 XRN2 XTBD1 XXYLT1 YAP1 YARS1 YARS2 YBX1 YBX3 YIF1A YTHDC2 YTHDF2 YTHDF3 YWHAB YWHAE YWHAG YWHAQ YWHAZ ZAN ZBTB7A ZC3H13 ZC3H15 ZC3H18 ZC3H4 ZC3HAV1 ZC3HAV1L ZC3HC1 ZCCHC3 ZCCHC8 ZCRB1 ZEB1 ZEB2 ZFAND2B ZFC3H1 ZFP91 ZFPL1 ZFR ZMAT2 ZMYM4 ZNF24 ZNF277 ZNF326 ZNF512B ZNF622 ZNHIT3 ZNRD2 ZPR1 ZRANB2 ZW10 ZYX

Column: 18_2022_4163_MOESM2_ESM.xlsx-S8-Gene_names
Caption: Supplementary file2 (XLSX 8224 KB)
Genes (1431): AAMDC ABCF1 ABI1 ABI2 ACAT1 ACBD3 ACIN1 ACO1 ACOT2 ACP1 ACTB ACTG1 ACTL6A ACTN1 ACTN4 ACY1 ADAM10 ADAM12 ADAM15 ADAM17 ADAM22 ADAM9 ADAMTS1 ADAMTS19 ADAMTS20 ADD1 ADD3 ADGRG6 ADGRL1 ADH5 ADI1 ADISSP ADK ADNP ADPGK ADPRS AFDN AFF4 AGRN AHCTF1 AHCY AHSA1 AHSG AIF1L AIFM1 AIMP1 AK2 AKAP1 AKAP12 AKAP8L AKR1A1 AKR7A2 AKT1 ALB ALCAM ALDOA ALDOC ALKBH4 ALKBH5 ALYREF AMOTL1 ANAPC10 ANOS1 ANP32B ANTKMT ANXA4 ANXA6 AP2A2 AP3D1 AP3M1 APCDD1 APEH API5 APLP1 APOE APP APPL1 ARB2A ARFGAP2 ARFGAP3 ARG2 ARHGAP17 ARHGDIA ARID1A ARID2 ARID4B ARIH1 ARPC1B ARPC3 ARPC5 ARSB ASCC2 ASF1B ASPH ASRGL1 ATF1 ATF6 ATF7IP ATG16L1 ATIC ATP1B1 ATP2B4 ATP5F1A ATP5F1B ATP5IF1 ATP6AP1 ATP6AP2 ATP6V1B2 ATP6V1D ATRN ATRX ATXN2L B3GAT3 B4GALT1 B4GALT2 B4GALT3 B4GAT1 BAG2 BAG3 BCAP31 BCAS2 BCHE BCLAF1 BDP1 BICD1 BIRC5 BLOC1S5 BMP2 BMP3 BMP7 BMP8B BOD1L1 BOLA3 BOP1 BPNT1 BPNT2 BRD8 BRIX1 BRPF1 BSDC1 BTD BTF3 C11orf98 C1GALT1 C1QBP C1QL1 C1QTNF1 C1R C1orf52 C2CD2L C5orf22 C9orf78 CACHD1 CACYBP CADM1 CADM4 CALD1 CALR CAMLG CANT1 CAPN1 CAPNS1 CAPRIN1 CAPZA1 CAPZA2 CARMIL2 CASP7 CAST CBR1 CBX1 CBX3 CBX5 CCAR2 CCDC124 CCDC185 CCDC3 CCDC50 CCDC85C CCDC86 CCDC9 CCN1 CCT2 CCT3 CCT5 CCT6A CCT8 CD109 CD2AP CD46 CDC27 CDC37 CDC5L CDH2 CDH4 CDK11B CDK12 CDKN2AIP CDON CENPC CENPF CENPV CEP170 CERT1 CETN2 CFAP298 CFAP36 CFDP1 CFL1 CFL2 CGA CHAF1A CHD1 CHD4 CHD8 CHGB CHMP2B CHMP3 CHMP4B CHMP4C CHRAC1 CHRD CHST11 CHST14 CHST3 CHST7 CHSY3 CHTOP CIAO2B CKAP4 CKB CKS1B CLASP2 CLIC1 CLMP CLNS1A CLPB CLSTN1 CLTA CLU CLYBL CNBP CNN2 CNN3 CNPY2 CNPY3 CNTN1 COBLL1 COCH COL18A1 COL25A1 COL4A1 COL4A2 COL5A1 COLEC12 COPE COPG1 COTL1 COX4I1 COX5A COX6C CPE CPM CPOX CPSF1 CPSF6 CPSF7 CRABP2 CREB1 CREBBP CRIM1 CRISPLD1 CRKL CRTC2 CS CSF1 CSRP2 CST3 CSTB CSTF3 CTBS CTNNA1 CTNNB1 CTSA CTSB CTSC CTSL CTSV CTSZ CTTN CTU1 CUL1 CUL3 CUTA CUX1 CUX2 CWC27 CXCL16 CZIB DAG1 DAZAP1 DBI DBN1 DBNL DBT DCD DCPS DCTD DCTN2 DCTN4 DCTN6 DDA1 DDAH1 DDR1 DDTL DDX17 DDX21 DDX23 DDX24 DDX39B DDX3X DDX46 DDX5 DDX54 DENR DFFA DGCR2 DHFR DHX38 DHX9 DIABLO DIDO1 DIPK2A DKC1 DLG1 DLG3 DLGAP5 DLL1 DLL3 DLST DNAJA2 DNAJA3 DNAJB1 DNAJB11 DNAJB4 DNAJB6 DNAJC7 DNAJC8 DNAJC9 DNAL1 DNASE2 DNLZ DNM1L DNMT1 DNPH1 DNTTIP2 DOHH DPCD DPYD DPYSL2 DRAXIN DRG1 DSC2 DSC3 DSG2 DSP DVL2 DVL3 DYNC1I2 DYNLRB2 ECH1 ECHDC1 ECHS1 ECM1 EEF1A1 EEF1B2 EEF1D EEF1E1 EEF1G EEF2 EFHD1 EFHD2 EFNA3 EFNA5 EFNB1 EGFL7 EGFLAM EHMT2 EIF1 EIF2A EIF2S1 EIF2S3 EIF3A EIF3B EIF3D EIF3G EIF3I EIF3J EIF3L EIF4B EIF4G1 EIF4G3 EIF4H EIF5A ELL3 ELOA EMG1 EMILIN2 EML2 EML4 ENAH ENO1 ENO2 ENPP2 ENSA EPB41 EPB41L2 EPB41L3 EPDR1 EPHA4 EPHA5 EPS15 EPS8 ERCC6L ERFE ERH ERICH1 ERO1A ERP44 ESD ESYT1 ETF1 EWSR1 EXOSC7 EXOSC8 EZR F11R FAF1 FAM169A FAM20B FAM20C FAM234A FAM3A FAM3C FAM50A FAU FBLN1 FBN1 FBN2 FBXO38 FDX1 FEN1 FGF21 FGFR3 FH FHL1 FHL3 FHOD1 FIP1L1 FJX1 FKBP14 FKBP1A FKBP1B FKBP2 FKBP4 FKBP5 FKBP9 FLG FLII FLNA FLNB FLRT3 FLYWCH2 FN1 FNBP4 FNDC1 FNTA FOXK1 FSAF1 FSCN1 FSTL1 FTSJ3 FUBP1 FUBP3 FURIN FUS FUT8 FXN FXR2 G3BP1 G3BP2 GAA GABARAPL2 GABPA GABPB1 GALC GALNT2 GALNT3 GALNT7 GANAB GAPDH GAPVD1 GAS6 GASK1A GATAD2B GCHFR GDF11 GDF15 GDI1 GEMIN5 GEMIN6 GFRA1 GGA3 GGACT GGCT GGH GGT7 GID8 GINS4 GIT2 GLO1 GLRX GLRX3 GLUD1 GM2A GMFB GMNN GNAS GNB1 GNL3 GNPTG GNS GOLM2 GORASP2 GOT1 GOT2 GPATCH4 GPC1 GPC3 GPC4 GPC6 GPI GPKOW GSN GSPT2 GSR GSS GSTO1 GSTP1 GTF2A1 GTF2F2 GTF2I GXYLT1 GYG1 H1-0 H1-10 H1-2 H1-4 H2AZ1 H2AZ2 H2BC12 H3-3A H3C1 H4C1 HAPLN3 HARS1 HBS1L HCFC1 HDGF HDGFL2 HEBP2 HECTD1 HEXA HINT1 HINT2 HLA-B HLA-C HMGA1 HMGB2 HMOX2 HNRNPA0 HNRNPA1 HNRNPA2B1 HNRNPA3 HNRNPAB HNRNPC HNRNPD HNRNPDL HNRNPF HNRNPH1 HNRNPH2 HNRNPK HNRNPL HNRNPLL HNRNPM HNRNPR HNRNPU HNRNPUL1 HNRNPUL2 HOOK1 HPRT1 HRNR HS3ST3A1 HS3ST3B1 HS6ST1 HS6ST2 HS6ST3 HSP90AA1 HSP90AB1 HSP90B1 HSPA1B HSPA2 HSPA5 HSPA8 HSPA9 HSPD1 HSPG2 HSPH1 HTRA1 HTRA2 HUWE1 HYOU1 HYPK ICOSLG IDH1 IFI30 IFT20 IFT74 IFT88 IGF2R IGFBP5 IGFBP7 IGFBPL1 IGSF8 IK ILDR2 ILF2 ILF3 IMPDH2 INF2 INHBE IQGAP1 IRF2BPL IRS4 IST1 ITGA4 ITSN1 JAM2 JAM3 JMJD8 JMY JPT1 KARS1 KAT7 KCMF1 KDM3B KDM5B KHDRBS1 KHSRP KIF2A KIF4A KIF5B KLC1 KLK7 KMT2A KNSTRN KPNA4 KRI1 KRT1 KRT10 KRT18 KRT2 KRT8 KRT9 KTN1 KYAT3 LAGE3 LAMA3 LAMA4 LAMA5 LAMC1 LARP1 LARP4 LARP4B LARP6 LARP7 LBR LGALS1 LGALS3BP LGALSL LGMN LIMA1 LIN28B LIN7C LMAN1 LMAN2 LMNA LMNB1 LMNB2 LOX LOXL2 LPP LRP11 LRP6 LRP8 LRRC4B LRRC59 LRRFIP1 LSM14A LSM14B LSM5 LSM7 LTA4H LTBP1 LTBP4 LUC7L2 LUZP1 LYAR M6PR MACF1 MAGI1 MALSU1 MAN1A1 MAN1A2 MAN1C1 MAN2B1 MANEAL MANF MAP1B MAP1LC3B2 MAP1S MAP4 MAP9 MAPRE1 MAPT MARCKSL1 MARK3 MAT2B MATN3 MATR3 MCM2 MCM3 MCM6 MCMBP MDC1 MDH1 MDH2 ME2 MEAF6 MECR MED4 MESD MET METAP2 METRNL METTL14 METTL3 MFGE8 MGAT1 MGAT4B MGAT5 MIDEAS MIF MINPP1 MITD1 MKI67 MLEC MLF2 MLLT10 MOB4 MORC2 MOSPD2 MPG MPP1 MPPED2 MPRIP MRPL2 MRPL49 MRPS28 MRPS31 MSH2 MTA1 MTAP MTDH MTHFD1 MTHFD2 MTHFS MTPN MTREX MYCBP MYEF2 MYH10 MYH9 MYL6 NACA NAE1 NAGPA NANS NAP1L1 NAP1L4 NARS1 NASP NBN NCBP2 NCK1 NCOA5 NDUFA5 NDUFAB1 NDUFS3 NDUFS4 NDUFV2 NECAP1 NECAP2 NECTIN2 NEDD1 NELFA NELL2 NENF NEO1 NFATC2IP NFX1 NHERF1 NHP2 NID1 NID2 NIPSNAP1 NIPSNAP2 NIT1 NME1 NME4 NMT1 NOB1 NOC2L NOC3L NOLC1 NONO NOP14 NOP2 NOP53 NOP56 NPEPPS NPM1 NPNT NPPC NPTX1 NPTX2 NPTXR NRCAM NSD2 NSD3 NSFL1C NSRP1 NSUN5 NT5C3B NTN4 NUB1 NUCB1 NUCKS1 NUCLEOLIN NUDC NUDCD3 NUDT3 NUFIP2 NUP153 NUP205 NUP214 NUP43 NUP50 NUP93 NUSAP1 NXF1 NXT1 OAF OAT OCLN OGA OGFOD3 OLA1 OLFML2A ORC2 OS9 OSBPL6 OSGEP OSMR OSTF1 OTUB1 OTULIN OXR1 P3H3 P4HB PA2G4 PABIR2 PABPC1 PABPN1 PAFAH1B3 PAICS PAK2 PALM2AKAP2 PAM PAPLN PARD6B PARP1 PATJ PAWR PBRM1 PCBP1 PCDH17 PCDH19 PCDHGC3 PCM1 PCMT1 PCNA PCNP PCSK2 PDAP1 PDCD2L PDCD5 PDGFA PDGFD PDHA1 PDIA3 PDIA6 PDLIM1 PDLIM3 PDS5B PEBP1 PEPD PFAS PFDN4 PFDN6 PFN1 PGAM1 PGAM5 PGK1 PGRMC1 PGRMC2 PHACTR2 PHACTR4 PHF3 PHF5A PHF6 PHYKPL PIN1 PIR PITPNA PITPNB PKM PLAT PLCB3 PLEC PLEKHA5 PLIN3 PLOD1 PLOD2 PLRG1 PLS3 PLXDC2 PLXNB2 PMF1 PMPCB PMVK PNN PNP PNPT1 PODXL2 POGLUT3 POLA1 POLD3 POLDIP3 POLR2C POLR3F POMK POU2F1 PPAN PPFIA1 PPIA PPID PPIL1 PPIL3 PPM1L PPME1 PPP1CA PPP1CC PPP1R10 PPP1R12A PPP1R14B PPP1R18 PPP1R2 PPP1R8 PPP1R9B PPP2CB PPP3CA PPP5C PPP6C PPT1 PPT2 PPWD1 PQBP1 PRDX1 PRDX2 PRDX4 PRDX6 PRKCSH PRNP PROCR PRP4K PRPF19 PRPF38A PRPF40A PRRC2A PRRC2B PRRC2C PRSS23 PRTG PSAP PSIP1 PSMA1 PSMA5 PSMB4 PSMB5 PSMB6 PSMB7 PSMC2 PSMC3 PSMC5 PSMD1 PSMD3 PSMD4 PSMD6 PSME3 PSMG1 PSPC1 PTBP1 PTBP2 PTER PTGFRN PTK7 PTMA PTMS PTPRF PTPRG PTPRS PTPRU PTX3 PUF60 PUM1 PUM2 PUS7 PVR PWWP2A PXDN PYGB PYGL QPCT QSOX1 RAB11FIP1 RABEP1 RAD21 RAD23A RAD23B RALY RAN RANBP1 RANBP2 RBBP4 RBBP6 RBBP7 RBFOX2 RBM10 RBM12 RBM14 RBM15 RBM17 RBM26 RBM27 RBM28 RBM3 RBM34 RBM39 RBM4 RBM42 RBM8A RBMX RBMXL1 RBX1 RCC1 RCC2 RCN2 RCOR1 RDX REEP4 REPS1 RFNG RIF1 RIOK1 RNF113A RNF2 RNF214 RNMT ROBO1 RPA1 RPAP3 RPE RPIA RPL10A RPL11 RPL15 RPL17 RPL27 RPL29 RPL31 RPL35A RPL36A RPL37 RPL4 RPL5 RPL8 RPL9 RPLP0 RPN1 RPN2 RPRD1B RPRD2 RPS12 RPS16 RPS17 RPS18 RPS19 RPS20 RPS21 RPS25 RPS27 RPS29 RPS6 RPS9 RPSA RRBP1 RRP12 RRP15 RSU1 RUVBL2 RXYLT1 S100A11 SAE1 SAFB SAFB2 SAMD4B SAP30BP SARNP SART1 SART3 SATB2 SCAF1 SCAF11 SCG3 SDC4 SDE2 SDF2 SDF2L1 SDF4 SDHA SDHB SEC13 SEC16A SEL1L SELENBP1 SEMA3F SEMA4C SEMA6D SERBP1 SERPINI1 SETD1A SF1 SF3A2 SF3B1 SF3B2 SF3B3 SFPQ SFRP1 SFRP2 SGCE SGTA SGTB SHKBP1 SHTN1 SIAE SIL1 SIN3A SIRPA SKI SLC39A10 SLC39A14 SLC3A2 SLK SLTM SLU7 SMARCAD1 SMARCC1 SMARCC2 SMARCE1 SMC1A SMOC1 SND1 SNRNP200 SNRNP40 SNRNP70 SNRPA SNRPA1 SNRPB SNRPC SNRPD2 SNRPD3 SNRPE SNU13 SNW1 SNX2 SNX30 SNX5 SNX6 SOD1 SON SORD SORT1 SP1 SP3 SPAG7 SPAG9 SPECC1 SPEN SPIN1 SPON1 SPTAN1 SPTBN1 SQSTM1 SRA1 SRM SRP14 SRP68 SRP9 SRRM1 SRRM2 SRSF2 SRSF9 SSB SSBP1 SSRP1 ST8SIA4 STAM STAMBP STC1 STC2 STIP1 STMN1 STRAP STRN SUB1 SUGP1 SULF2 SUMF1 SUPT16H SUPT4H1 SUPT5H SUPT6H SUPV3L1 SURF2 SURF6 SUSD5 SYF2 SYNCRIP TACC3 TAF15 TALDO1 TARDBP TBCB TBCC TBL1X TCEA1 TCERG1 TCF20 TCOF1 TERF2IP TFAM TFPI2 TFRC TGFB1 TGFB2 TGFBR3 THBS1 THOC2 THOP1 THRAP3 THUMPD1 TIMP1 TIMP2 TJAP1 TJP1 TK1 TKFC TLN2 TMED1 TMED10 TMED2 TMED4 TMEFF1 TMEM25 TMEM59 TMOD3 TMPO TNFRSF10B TNFRSF11A TNFRSF1A TOMM34 TOP2A TP53BP1 TP53I13 TPD52L2 TPI1 TPM4 TPP1 TPR TPST1 TPST2 TPX2 TRA2B TRAPPC2L TRIM28 TRIR TRMT112 TRMT5 TSHZ3 TSLIG1 TSNAX TTC1 TTC13 TTC4 TUBA1B TUBB TUBB4B TUFM TWF1 TWF2 TXLNA TXN2 TXNDC12 TXNDC15 TXNL1 TYMS U2AF2 U2SURP UBA2 UBA3 UBAP2 UBAP2L UBE2E1 UBE2O UBE2V1 UBE2V2 UBQLN4 UBXN7 UCHL1 UHRF1 UNC119 UNC119B UNG UPF3B UQCRHL USO1 USP15 USP36 USP5 USP7 UTP14A VAMP4 VAPA VAPB VASN VBP1 VCAN VCL VCP VEGFA VEGFC VGF VIM VSTM2B VTA1 VTI1B VTN WDR1 WDR20 WDR44 WDR5 WDR77 WDR83 WIF1 WNK1 WRAP53 WTAP XPA XRCC5 XRCC6 XRN2 XTBD1 XYLT1 XYLT2 YARS1 YBX1 YBX3 YLPM1 YTHDF2 YTHDF3 YWHAB YWHAG YWHAZ YY1 ZC3H11A ZC3H13 ZC3H15 ZC3H18 ZC3H4 ZCCHC3 ZCCHC8 ZFC3H1 ZFP91 ZFR2 ZMAT2 ZMYM4 ZNF24 ZNF428 ZNF512B ZNF638 ZNF787

Column: 18_2022_4163_MOESM2_ESM.xlsx-S9-Gene_Names
Caption: Supplementary file2 (XLSX 8224 KB)
Genes (953): ABI1 ACIN1 ACP1 ACP6 ACTB ACTG1 ACTL6A ACTN4 ACY1 ACYP2 ADAM10 ADAM15 ADAM17 ADAM22 ADAM9 ADAMTS1 ADAMTS15 ADAMTS19 ADD3 ADI1 ADISSP ADPGK AGRN AHCTF1 AHCY AHSG AIF1L AIMP1 AK2 AKAP12 AKAP8L ALCAM ALDOA ALYREF AMOTL1 ANAPC10 ANOS1 ANP32B ANTKMT ANXA6 AP2A2 APEX1 APLP1 APOE APP ARG2 ARHGEF12 ARID1A ARPC1B ARPC3 ARPC5 ASCC2 ASPH ASRGL1 ATF2 ATF6 ATF7 ATIC ATOX1 ATP1B1 ATP5F1B ATP6AP1 ATP6AP2 ATP6V1B2 ATP6V1D ATRN ATRX ATXN2L B3GAT3 B4GALNT3 B4GALT1 B4GALT2 B4GALT3 B4GAT1 BAG2 BCAS2 BCHE BCLAF1 BICD1 BIRC5 BMP1 BMP2 BMP3 BMP7 BMP8B BOD1L1 BOLA3 BOP1 BPNT2 BRD8 BRPF1 BSG BTF3 BUB3 BUD13 BYSL C17orf75 C1QBP C1QL1 C1orf56 C9orf78 CACYBP CADM1 CADM4 CALD1 CALR CANT1 CAPNS1 CAPRIN1 CAPZA2 CAPZB CARHSP1 CARMIL2 CAST CBR1 CBX5 CCAR2 CCDC124 CCDC50 CCDC85C CCDC86 CCDC9 CCDC93 CCT2 CCT3 CCT5 CCT6A CD164 CD46 CD55 CDC37 CDC5L CDH2 CDH4 CDK5RAP3 CDKN2AIP CDON CELSR2 CEP170 CETN2 CFDP1 CFL1 CFL2 CHD4 CHMP2B CHMP4B CHPF CHRAC1 CHST11 CHST14 CHST3 CHSY3 CIAO2B CKAP4 CKB CLIC1 CLINT1 CLNS1A CLSTN1 CLU CNBP CNN2 CNTNAP3 COCH COL18A1 COL25A1 COL5A1 COPE COTL1 COX5A CPE CPSF6 CPSF7 CREB5 CREG1 CRIM1 CRISPLD1 CS CSF1 CST3 CSTB CSTF3 CTNNA1 CTSA CTSB CTSL CTSV CTTN CUL3 CUTA CWC27 DAG1 DAP DBI DCPS DCTN2 DCTN6 DDAH1 DDTL DDX17 DDX21 DDX27 DDX3X DDX46 DDX5 DENR DFFA DGCR2 DHX9 DIABLO DIP2B DIPK2A DLG1 DLST DNAJA3 DNAJB1 DNAJB11 DNAJB6 DNAJC7 DNAJC8 DNAJC9 DNASE2 DNM1L DOHH DPCD DPYSL2 DPYSL4 DRAXIN DSC2 DSG2 DVL3 DYNC1I2 ECH1 ECHS1 ECM1 EDC4 EDRF1 EEF1A1 EEF1B2 EEF1D EEF1E1 EEF1G EEF2 EFHD1 EFHD2 EFNA3 EFNB3 EGFLAM EIF3A EIF3B EIF3G EIF3I EIF3L EIF4B EIF4G1 EIF4G3 EIF5A ELOA EMD EMILIN2 ENO1 ENO2 ENSA EPB41 EPB41L3 EPDR1 EPHA4 EPHA5 EPS15 ERFE ERH ERICH1 ERO1A ESYT1 EWSR1 EXOSC7 EXOSC8 F11R FAM169A FAM20B FAM234A FAM3A FAM3C FAM50A FAU FBLN1 FBN1 FBN2 FDPS FDX1 FEN1 FGF21 FGFR3 FHL1 FHL3 FHOD1 FJX1 FKBP14 FKBP1A FKBP9 FLII FLNA FN1 FNDC1 FSCN1 FSTL1 FUBP1 FUBP3 FURIN FUS FXN G3BP1 GABPA GALC GALNT16 GALNT2 GALNT7 GAPDH GAPVD1 GASK1A GATAD2B GDF11 GDF15 GDI1 GFRA1 GGACT GGCT GGT7 GID8 GINS4 GIT2 GLO1 GLRX3 GLUD1 GM2A GMFB GNAS GNB1 GNL3 GON7 GORASP2 GOT1 GOT2 GPATCH4 GPBP1L1 GPC3 GPI GPKOW GSPT2 GSR GSS GSTP1 GTF2A1 GUK1 GYG1 H1-0 H1-4 H3C1 H4C1 HCFC1 HDGFL2 HEBP2 HINT1 HINT2 HLA-C HMGA1 HNRNPA0 HNRNPA1 HNRNPA2B1 HNRNPA3 HNRNPAB HNRNPC HNRNPD HNRNPDL HNRNPF HNRNPH1 HNRNPH2 HNRNPK HNRNPL HNRNPR HNRNPU HNRNPUL1 HPRT1 HS3ST3A1 HS3ST3B1 HS6ST2 HSP90B1 HSPA1B HSPA5 HSPA8 HSPD1 HSPG2 HTRA1 HYPK IDH1 IFI30 IFNAR2 IFT20 IGF2R IGFBP2 IGFBP7 IGSF8 IK ILF2 ILF3 INF2 INHBE IQGAP1 IRF2BPL IRS4 ITSN1 JAM3 JMJD8 JMY JPT1 JUN KARS1 KAT7 KCMF1 KHSRP KIF4A KIF5B KLF12 KLHL3 KLK7 KNSTRN KRI1 KRR1 KRT1 KRT10 KRT18 KRT8 KRT9 KTN1 LAMA4 LAMA5 LAMC1 LARP1 LARP4 LARP4B LARP6 LARP7 LBR LGALS1 LGALS3BP LGALS7 LGALSL LIMA1 LIN28B LMAN1 LMAN2 LMNA LMNB1 LMNB2 LOX LOXL2 LPP LRP11 LRP12 LRP6 LRP8 LRRC59 LRRFIP1 LSM14A LSM14B LSM5 LSR LTA4H LTBP1 LTBP3 LTBP4 LUZP1 LYAR MALSU1 MAN1A1 MAN2B1 MANEAL MANF MAP1B MAP1S MAP4 MAPRE1 MATN3 MATR3 MBNL1 MCM2 MCM4 MCM6 MCMBP MDC1 MDH2 MEAF6 MECP2 MED4 MESD MET METTL14 MFAP1 MFGE8 MGAT1 MGAT5 MICB MIF MINPP1 MKI67 MMP13 MOB4 MPHOSPH8 MRC2 MRI1 MRPL49 MRPS28 MRPS31 MSH2 MTAP MTDH MTHFD1 MTHFS MTM1 MTPN MYBBP1A MYCBP MYEF2 MYH9 MYL12B MYL6 NACA NAGPA NAP1L1 NAP1L4 NASP NDUFA5 NDUFAB1 NDUFS3 NDUFS4 NDUFV2 NECAP1 NELFA NELL2 NEMF NEO1 NFATC2IP NHERF1 NHP2 NID2 NIFK NME4 NMT1 NOB1 NONO NOP14 NOP2 NOP53 NOP56 NPM1 NPNT NPTX1 NPTX2 NPTXR NSD3 NSFL1C NSRP1 NUCB1 NUCLEOLIN NUDC NUDT3 NUFIP2 NUP153 NUP43 NXF1 NXT1 OAT OCLN OGA OSBPL6 OSGEP OSTF1 OTUB1 P3H3 P4HB PA2G4 PABPC4 PABPN1 PACSIN2 PAFAH1B3 PAICS PAK2 PALLD PALM2AKAP2 PAM PARP1 PAXBP1 PBXIP1 PCBP1 PCDH17 PCDH19 PCDHGC3 PCM1 PCMT1 PCNA PCNP PDAP1 PDCD5 PDGFA PDGFD PDIA3 PDIA6 PDLIM1 PDLIM3 PDS5B PELP1 PEPD PFDN4 PGAM1 PGK1 PGRMC1 PHACTR4 PHAX PHF3 PHF5A PHYKPL PIN1 PIR PITPNA PITPNB PKM PLAT PLCB3 PLIN3 PLRG1 PLXDC2 PMPCB PNN POGLUT3 POLA1 POLDIP3 POLR1G POLR3F POU2F1 PPAN PPIA PPID PPIL1 PPIL3 PPME1 PPP1CC PPP1R14B PPP1R2 PPP1R9B PPP6C PPP6R3 PPT2 PQBP1 PRDX2 PRDX4 PRDX6 PRKCSH PRMT5 PROCR PRPF19 PRPS2 PRRC2A PRRC2B PRRC2C PRSS23 PRTG PSAP PSIP1 PSMB4 PSMB6 PSMB7 PSMC2 PSMC3 PSMC5 PSMD3 PSMD4 PSMD6 PSME3 PSMG1 PTBP1 PTER PTGFRN PTK7 PTMA PTPN12 PTPRF PTPRG PVR PYGL RAB11B RABL6 RALY RAN RANBP1 RBBP4 RBBP6 RBBP7 RBFOX2 RBM10 RBM14 RBM17 RBM25 RBM27 RBM3 RBM34 RBM39 RBM4 RBM42 RBM8A RBMX RBX1 RCC1 RCC2 RCN2 RDX REPS1 RIF1 RNF113A RPAP3 RPE RPL10A RPL11 RPL15 RPL24 RPL26 RPL30 RPL35A RPL36A RPL37 RPL5 RPL8 RPN2 RPRD1B RPRD2 RPS12 RPS16 RPS17 RPS18 RPS19 RPS20 RPS27 RPS29 RPS6 RPS9 RRM2 RRP12 RSU1 RUVBL2 S100A11 SAE1 SAFB SAMD4B SARNP SART1 SCAF1 SCAF11 SCG3 SDC4 SDE2 SDF2 SDF2L1 SDHB SEC13 SEC16A SEL1L SEMA6D SERBP1 SERPINI1 SF1 SF3A2 SF3B1 SF3B2 SFPQ SFRP2 SGTB SHTN1 SIAE SIL1 SIRPA SKI SLC39A10 SLC39A14 SLC4A1AP SLIT2 SLK SLTM SMOC1 SNAP29 SNRNP40 SNRNP70 SNRPA1 SNRPB SNRPC SNRPD2 SNRPD3 SNU13 SNW1 SNX2 SNX5 SOD1 SORD SORT1 SP1 SP3 SP4 SPAG7 SPAG9 SPEN SPIN1 SPON1 SPTAN1 SPTBN2 SRA1 SRP14 SRP68 SRP9 SRRM1 SRRM2 SRSF1 SRSF2 SSB SSBP1 SSRP1 STAM STC1 STC2 STIP1 STMN1 STOML2 STRN SUB1 SULF2 SUMF1 SUPT4H1 SUPT6H SURF6 SUSD5 SYF2 SYNCRIP TAF15 TAGLN2 TBL1X TBL1XR1 TCEA1 TCERG1 TCOF1 TERF2IP TFAM TFPI2 TGFB2 TGFBR3 THBS1 THOC3 THOP1 THRAP3 THUMPD1 TIMP1 TIMP2 TK1 TKT TLN2 TMED2 TMED4 TMEFF1 TMEM165 TMEM25 TMEM59 TMOD3 TMPO TNFRSF10B TOMM34 TOP2A TP53BP1 TP53I13 TPD52L2 TPI1 TPM4 TPR TRA2B TRIM28 TRIP6 TSNAX TUBA1B TUBB TUBB4B TWF1 TWF2 TXLNA TXN2 TXNDC12 TXNDC15 TXNL1 TYMS U2AF1 U2AF2 U2SURP UBA1 UBAP2L UBE2V1 UBE2V2 UCHL1 UFM1 UHRF1 UPF3B UQCRHL USP5 USP7 UTP14A VAPB VASN VCAN VCL VCP VEGFA VEGFC VIM VSTM2B VTA1 VTI1B VTN WBP11 WDR1 WDR44 WDR5 WDR77 WIF1 WNK1 WNT5B WTAP XRCC5 XRCC6 XRN2 XYLT2 YARS1 YBX1 YBX3 YTHDF2 YTHDF3 YWHAB YWHAE YWHAG YWHAQ YWHAZ YY1 ZC3H11A ZC3H13 ZC3H18 ZC3H4 ZMAT2 ZMYM4 ZNF24 ZNF428 ZNF787
